Gene lists read by software from the paper's tables and supplementary files (Rummagene). Names were converted to human gene symbols, whatever the organism studied; row order is not kept.

Genes (9): EMC1 EMC2 EMC3 EMC4 EMC6 EMC7 EMC8 EMC9 MMGT1
Column: gels-08-00160.nxml--Type
Caption: The composition, proteolytic, and lipolytic parameters of all samples are shown in **Table 1**  General composition and hydrolysis indicator of the curd substrate, control, and EMCs (EMC1-EMC9)substratecontrolEMC1EMC2EMC3EMC4EMC5EMC6EMC7EMC8EMC9

Paper: PMC8954170
